Gene lists read by software from the paper's tables and supplementary files (Rummagene). Names were converted to human gene symbols, whatever the organism studied; row order is not kept.

Genes (40): ESR1, GFRA1, IFITM1, OLFM2, RPH3A, SV2B, SNAI1, SELENBP1, LGI2, ADAMTS16, PTN, HMGCS2, ANGPTL4, CDH10, MMP14, FGF21, DNER, TNFSF18, GALNT3, SCARA5, SLC10A6, ADAMTS8, FMO2, FMO1, CLEC3B, HTR2B, STAT3, GPR88, ACAN, ANO4, ACSBG1, MEGF6, COX4I2, CXCL5, RAPGEF4, MYOC, C1QTNF3, IL11, PEG10, ADORA2A
Column: biomolecules-14-01395.nxml-Table_1-Protein

Genes (14): EP300, SP1, HDAC1, SMARCA4, STAT3, SOX9, EZH2, IGF2BP3, MYC, EGFR, PUM2, E2F1, CREB1, HIF1A
Column: biomolecules-14-01395.nxml-Table_2-Protein

Paper: PMC11592328
